Paper: PMC11189919
Source: Rummagene, which extracts columns of genes from supplementary tables. Genes are given as human symbols even where the study used another organism, and not in the table's order.

Column: 41514_2024_154_MOESM1_ESM.pdf-9-Contractile_phenotype
Genes (17): DES, CNN1, CDH13, TAGLN, ACTA2, MYOCD, SMTN, CDH2, SPEG, AEBP1, ITGA1, ITGA7, ACTG2, MYH11, ITGB1, VCL, CSRP2

Column: 41514_2024_154_MOESM1_ESM.pdf-9-Synthetic_phenotype; 41514_2024_154_MOESM1_ESM.pdf-10-Synthetic_phenotype
Genes (11): SPP1, MMP2, PDGFA, RBP1, MYH10, MGP, MSN, SDC4, COL1A1, ICAM1, SDC1

Column: 41514_2024_154_MOESM1_ESM.pdf-10-Contractile_phenotype
Genes (12): ITGA7, ACTG2, MYOCD, ITGA1, MYH11, ITGB1, CSRP2, CDH2, CNN1, SMTN, SPEG, VCL

Column: 41514_2024_154_MOESM1_ESM.pdf-11-Interleukins_IL
Genes (24): VEGFA, CXCL13, EGF, CCL1, IGFBP6, FGF7, CCL13, PIGF, IGFBP3, IGFBP4, KITLG, HGF, IL13, CXCL5, MIF, CXCL11, CCL20, CCL25, IL7, IL6, IL15, NGF, CCL8, IGFBP7

Column: 41514_2024_154_MOESM1_ESM.pdf-11-Gene_name
Genes (43): IGFBP4, FGF7, CCL26, CCL13, MIF, NGF, IL6, AREG, CCL3, IGFBP7, IL1B, CCL16, CXCL13, CCL11, HGF, IGFBP3, CXCL5, EGF, CCL8, IL7, IL1A, PGF, ANG, VEGFA, CXCL8, CXCL1, IFNG, CXCL3, EREG, CCL1, KITLG, CSF3, CXCL12, FGF2, CCL20, IGFBP6, CSF2, IL15, CCL25, NRG1, CXCL11, CXCL2, IL13

Column: 41514_2024_154_MOESM1_ESM.pdf-12-Gene_name
Genes (30): CCL13, CSF3, MIF, NRG1, CCL3, CCL25, IL6, CCL11, IL1A, CXCL1, CSF2, CCL16, CCL8, CXCL2, IL13, IL15, IL1B, CXCL11, CCL26, CXCL13, AREG, CCL1, CXCL5, EGF, CXCL3, CCL20, EREG, IFNG, IL7, CXCL8
